Paper: PMC10806268 (part 65 of 167)
Source: Rummagene, which extracts columns of genes from supplementary tables. Genes are given as human symbols even where the study used another organism, and not in the table's order.

Column: mmc5.xlsx-h_all_v2022_1_Hs_symbols-Unnamed_177
Genes (1094): A2M, AADAT, ABCA1, ABCA12, ABCC3, ABCG1, ABHD12, ABL1, ABL2, ACE2, ACKR3, ACO2, ACSL5, ACTL6B, ACTN2, ACTN3, ACTRT1, ADAM15, ADAMTS12, ADGRB1, ADGRF1, ADGRG6, ADH1A, ADH4, ADIPOQ, ADRA1D, ADRA2C, AEBP2, AGAP6, AGT, AGTPBP1, AGTR2, AIRE, AK2, AKAP8L, AKR1B10, AKR1D1, ALAD, ALKBH3, ALKBH8, ALPK3, ALS2CL, AMFR, AMHR2, AMIGO3, ANAPC16, ANAPC2, ANGPT1, ANKRD17, ANO3, ANTKMT, ANXA1, AP1S1, AP2A2, AP2M1, AP2S1, AP3S1, APCDD1, APOB, APP, AQP11, ARG1, ARHGEF10L, ARHGEF18, ARL13B, ARL2, ARRB1, ARSA, ASAH2, ASB5, ATF2, ATF4, ATG16L1, ATG9B, ATM, ATP10A, ATP1A2, ATP23, ATP2A2, ATP2B2, ATP2B4, ATP5PO, ATXN7L3, AURKB, AVPR1A, AXIN1, B3GNT9, BABAM2, BACE1, BACE2, BAG1, BANF1, BAX, BBS2, BCAN, BCAS3, BCL6, BDKRB1, BEND3, BHLHE41, BIN1, BIN2, BLK, BLM, BLOC1S3, BMP5, BMP8A, BMPR2, BPI, BRAF, BRCA1, BRINP1, BSN, BUB1, BUB1B, C1QTNF12, C1QTNF3, C2, C2CD4A, C2CD5, C5AR1, CAB39, CACNA1D, CACNA1G, CACNB2, CACNB4, CALHM3, CALM3, CALY, CAMK2D, CAPZA2, CASK, CASP9, CATSPER4, CBL, CBR4, CBX8, CC2D1B, CCDC186, CCDC28A, CCL19, CCL22, CCL25, CCL4, CCL5, CCNB1, CCNC, CCNE1, CCNYL1, CCR5, CCT7, CD200R1, CD207, CD209, CD22, CD2AP, CD38, CD4, CD40, CD8B, CDC25A, CDC42, CDC73, CDCA8, CDK5R1, CDK5RAP3, CDK8, CEACAM1, CELSR3, CEMIP, CEP85, CER1, CFAP52, CFHR5, CGA, CGRRF1, CHD3, CHEK1, CHMP3, CHMP6, CHTF18, CHTOP, CIBAR1, CIDEA, CKB, CKS1B, CLC, CLDN23, CLEC7A, CLIC4, CLRN2, CLTA, CMPK1, CNIH2, CNIH3, CNOT6, COL11A2, COL3A1, COL4A6, COL7A1, COMP, COPA, CORO1B, COX20, COX5B, CPAP, CPE, CPT1A, CR2, CREB3L4, CREBZF, CRIPTO3, CRK, CRKL, CROT, CRTC3, CRY1, CSNK2A2, CT45A3, CTNNA2, CTSB, CTSG, CTSV, CTTN, CUL3, CXCL10, CXCL9, CYBB, CYFIP1, CYP2F1, CYP2S1, CYP3A4, CYTH2, DAB1, DAPK1, DAZAP2, DBH, DBNL, DCT, DCTN1, DEDD2, DEFA4, DEGS1, DFFA, DHDH, DHFR, DHTKD1, DIPK1C, DIS3L2, DLG1, DLG2, DLG5, DLX5, DMTN, DNA2, DNAAF11, DNAAF2, DNAAF6, DNAH12, DNAI1, DNAJC19, DNM1, DNM2, DNMT1, DOC2B, DOCK11, DOLK, DPF2, DPP4, DRC4, DRC7, DRD1, DRD2, DSCC1, DVL2, DYNLL1, E2F4, EAF2, ECE1, EDEM1, EDNRB, EEF1A2, EFNA3, EFNB2, EFTUD2, EGF, EGFLAM, EHD4, EHMT1, EIF2A, EIF2AK4, EIF3K, EIF4E, EIF4G1, EIF4G2, EIF5A, EIPR1, ELF4, ELFN1, ELK1, ELOVL1, EMD, EMILIN2, EPB41L5, EPC1, EPHA1, EPHA2, EPHA5, EPHB1, EPHB4, EPO, ERBB2, ESPL1, ESR1, ESRRG, ETFB, EXOC7, EXOSC2, EXOSC8, EXT1, EZH2, EZHIP, F2, F2RL3, FAP, FAU, FCER1G, FCGR1A, FCGR3A, FCRLB, FCSK, FEN1, FGB, FGF13, FGF16, FGF2, FGF20, FGF7, FGFR3, FHDC1, FHIP1B, FHL1, FKBP1A, FLCN, FLNA, FLT1, FMN1, FMNL2, FMOD, FN1, FOXA3, FOXC1, FOXC2, FOXG1, FOXP4, FPR1, FRK, FRMD1, FUNDC1, FURIN, FUT8, FXYD2, FZD5, GAA, GABRG2, GAD1, GALK2, GAMT, GAS1, GAS2L3, GATA3, GBA1, GBP5, GCLC, GDF15, GFAP, GGCT, GGT6, GJA1, GJA8, GK2, GLRB, GNA11, GNA12, GNA13, GNAI1, GNAT1, GNRHR, GP6, GPATCH3, GPC3, GPER1, GPR12, GPR137B, GPR143, GPR183, GPSM1, GPX1, GPX4, GPX8, GREM1, GRIA1, GRIK3, GRIN2D, GRK3, GRK4, GRM7, GSC, GSK3A, GSK3B, GSKIP, GSTO1, GTF2H2, GTPBP4, H1-4, H2AC8, H2AX, H2AZ1, H2AZ2, H2BC8, H4C11, H4C13, H4C15, HABP4, HAMP, HAND2, HAPSTR1, HAUS2, HBEGF, HCAR2, HDAC2, HDC, HDGFL2, HEPHL1, HINT2, HIPK2, HKDC1, HLA-B, HLA-DMB, HLA-DQA1, HLA-DRB5, HLA-E, HLA-F, HMCES, HMGCS2, HMOX1, HNRNPAB, HNRNPD, HNRNPUL1, HOMER2, HOXA6, HOXB7, HOXC11, HPN, HRAS, HRH1, HSD17B4, HSF1, HSP90AA1, HSP90AB1, HSPA1L, HSPA5, HTD2, HTR2B, HTR3D, HYAL2, HYAL3, ID2, IFITM5, IFNAR1, IFNAR2, IFNB1, IFNE, IFNL2, IGFBP2, IKBKE, IKBKG, IL10, IL12RB2, IL13, IL13RA2, IL18, IL1B, IL21, IL23A, IL27RA, IL33, IL4R, ILK, IMP3, INCENP, INHA, INO80, INO80D, INPP5B, INPPL1, INS, INSC, INSR, INTS7, IPMK, IPO5, IQGAP1, IQGAP3, IQSEC1, IRF4, IRF8, IRS2, IST1, ITGAM, ITGB1, ITGB1BP1, ITGB1BP2, ITGB3, ITIH6, JAG1, JAK3, JARID2, JDP2, JPH2, JSRP1, JUND, KANK1, KAT2B, KAT6A, KCNAB2, KCNB1, KCNIP4, KCNJ2, KCNJ4, KCNMA1, KCNMB4, KDM4C, KHSRP, KIAA0319, KIF19, KIF20B, KIF21B, KIF25, KIF26B, KIT, KLF14, KLF6, KLF7, KLHL13, KLHL21, KLHL22, KLHL40, KMT5B, KNG1, KRT81, KRTAP19-8, KRTAP4-9, LACRT, LAMA1, LAMP1, LAMTOR3, LASP1, LAT, LBP, LBX2, LCK, LCMT2, LCP1, LDLR, LGALS9, LIMD1, LIMK1, LIN54, LLGL1, LMO1, LMTK2, LOX, LPCAT4, LRP1, LRP8, LRRC38, LRRC8A, LRSAM1, MACIR, MACROH2A1, MAD1L1, MAGED1, MAP2K2, MAP3K11, MAP3K13, MAP3K14, MAP3K9, MAPK10, MAPK12, MAPK4, MAPRE3, MAPT, MARCHF4, MCTP1, ME1, MECP2, MED21, MEF2C, MEN1, MET, MGAT4D, MICU2, MKKS, MME, MMP1, MMP9, MNDA, MORF4L2, MOV10L1, MR1, MRPS22, MRPS25, MSL3B, MSX1, MT1E, MT1H, MTHFD2L, MTIF2, MTRR, MUC1, MUL1, MYBBP1A, MYH11, MYL11, MYO1C, MYOCD, MYOF, MYOG, NAA20, NAPEPLD, NAT8, NDFIP1, NDST1, NDUFA5, NDUFB6, NECTIN2, NEURL1B, NEUROG2, NF1, NFASC, NFKBIB, NFYA, NGDN, NGEF, NHERF1, NHP2, NKAIN4, NKAP, NKX6-1, NLE1, NLGN4Y, NLRP1, NME8, NMI, NMUR2, NOTCH1, NPC1L1, NPM1, NPPC, NPY5R, NR0B1, NR1D1, NR1D2, NR1H4, NR3C1, NR4A1, NR4A3, NRP2, NSD2, NSF, NTN4, NTRK3, NTSR1, NUMA1, NUP205, NUP42, OBSL1, OCRL, ODAPH, OR10D3, OR10G4, OR4D1, OR51E2, OR51F1, OR5AK2, OR8B2, OTUD5, OXTR, P2RX1, P2RY1, P2RY6, PABPC4, PACSIN1, PAFAH1B1, PAIP1, PAK2, PAK3, PAN3, PARP8, PATL1, PAX5, PCDHAC1, PCID2, PCK2, PDCD4, PDE1B, PDE4B, PDE6B, PDHB, PDP2, PDPK1, PELI2, PELO, PER1, PEX12, PF4, PFKP, PFN4, PGLS, PHKG2, PICALM, PICK1, PIGV, PIK3C2B, PIK3CA, PIK3CB, PIK3CG, PIK3R3, PINK1, PINX1, PIP4P1, PITX1, PKD2L2, PKHD1, PLA2G1B, PLAG1, PLAU, PLCB1, PLCB2, PLCG1, PLCG2, PLCZ1, PLD4, PLEC, PLG, PLOD1, PLOD2, PLPP1, PLPP6, PLS1, PLSCR3, PML, PNKP, PNN, PNP, PNPLA7, POLD4, POLR2D, POM121, POM121C, POU5F1, PPAT, PPBP, PPIA, PPM1B, PPP1CC, PPP1R2B, PPP2CA, PPP2R1A, PPP2R3A, PPP2R5D, PPP2R5E, PPP3CA, PPP4R3C, PRDX1, PRKACG, PRKAR1B, PRKCD, PRKCG, PRNP, PROX1, PRPF38A, PRRC1, PRRT1, PRSS41, PSEN1, PSEN2, PSMA4, PSMA7, PSMB11, PSMB7, PSMB8, PSMB9, PSMC3, PSMD10, PSMD3, PSRC1, PTAFR, PTCH1, PTGER3, PTGR1, PTH, PTH1R, PTK2, PTPDC1, PTPN13, PTPRC, PTTG1, PUM2, PXDC1, PYDC2, QRICH2, RAB13, RAB39A, RAB40A, RAB8A, RAC1, RAG1, RAG2, RANGAP1, RANGRF, RARB, RASA1, RBM11, RBPMS2, RBX1, RECK, RFLNA, RGS2, RHOA, RHOC, RHOG, RHOH, RIN2, RIPK2, RNASE12, RNASEH1, RNF125, RNF20, ROCK2, ROGDI, RPE65, RPH3AL, RPL14, RPL22L1, RPS6KA3, RREB1, RRM1, RSAD2, RYR2, S100A10, S1PR1, S1PR5, SAA1, SALL1, SAR1B, SASH3, SCGB3A1, SCN3B, SCNN1D, SCO2, SCPEP1, SCRIB, SDC2, SEC16B, SEC61G, SELENOS, SEMA3F, SERINC4, SERPINA10, SERPINE2, SF3B3, SF3B6, SFRP1, SFRP2, SFRP4, SGSM3, SH3BGR, SH3BP4, SH3BP5L, SH3RF2, SHH, SHISA6, SHMT1, SHROOM1, SIGLEC10, SIGLEC6, SIRT1, SIRT6, SLC11A1, SLC12A2, SLC12A3, SLC16A7, SLC17A7, SLC17A8, SLC1A1, SLC23A3, SLC24A1, SLC25A12, SLC25A33, SLC25A4, SLC25A44, SLC25A46, SLC26A3, SLC26A6, SLC27A1, SLC40A1, SLC41A1, SLC4A3, SLC6A18, SLC6A2, SLC7A5, SLC9A7, SLIT1, SMAD7, SMARCC2, SMARCD3, SMCR8, SMPD3, SMTNL1, SNED1, SNRNP25, SNRNP35, SNRPB, SNX14, SORL1, SOS1, SOX10, SOX17, SOX18, SPACA6, SPATA18, SPC25, SPHK1, SPIN1, SRC, SRD5A1, SREBF1, SRF, SRGAP3, ST14, ST3GAL1, ST3GAL4, STAC3, STAM, STAP1, STAT5A, STBD1, STK11, STK39, STMN1, STMP1, STRC, STS, STX7, STXBP3, STXBP6, STYXL2, SUDS3, SULT1A4, SUMO1, SUPT7L, SUV39H1, SVEP1, SYN3, SYNDIG1, SYNGAP1, TAAR1, TAB2, TAC1, TADA2B, TAF4, TAF5L, TAF6, TAFAZZIN, TAP2, TAT, TAX1BP1, TBC1D22A, TBX2, TBX20, TBXA2R, TCF4, TCF7L1, TCP1, TEKT3, TEKT4, TFAP2A, TGFA, TGFB1, TGFBR1, TGFBR3, TH, THAP11, THOC6, THRA, TIA1, TIMM10B, TLE1, TMBIM1, TMEM216, TMEM95, TNF, TNFSF11, TNFSF18, TNKS2, TNNC1, TNR, TOP6BL, TPCN2, TPI1, TPSAB1, TRABD2B, TRAK1, TRAPPC13, TRAPPC8, TREML4, TRIB3, TRIM21, TRIM32, TRIM34, TRIM46, TRIM62, TRIM71, TRIML2, TRPA1, TRPC1, TRPC7, TRPM6, TRPT1, TRPV2, TRPV4, TSPAN12, TTC3, TTC5, TTI1, TTLL1, TTLL5, TUBA8, TUBB4B, TUBG1, TUBG2, UBA5, UBC, UBE2L3, UBE3A, UBQLN1, UPF2, UROC1, USF1, USF3, USP14, USP15, USP39, USP44, UTS2B, VAMP2, VAX2, VEGFA, VEGFB, VIL1, VPS13B, VPS4A, VPS4B, VSTM2A, VTN, VWC2, WASHC5, WHAMM, WIPI1, WNK1, WNT3A, WNT5A, WT1, XBP1, XIAP, XRCC1, YWHAH, ZAP70, ZC3H13, ZCCHC4, ZCWPW1, ZDHHC2, ZDHHC21, ZFPM1, ZFYVE16, ZNF185, ZNF365, ZNF385A, ZNF519, ZNF524, ZP3, ZP4

Column: mmc5.xlsx-h_all_v2022_1_Hs_symbols-Unnamed_178
Genes (1103): AAK1, AAMP, AATF, ABCA1, ABCA2, ABCG1, ABHD4, ABL1, ABL2, ABRA, ACAA1, ACACA, ACAD10, ACKR3, ACSF3, ACTG2, ACTN3, ACTN4, ACTR6, ACVR1, ADAM12, ADAM17, ADAMTSL1, ADCY1, ADGRA2, ADGRB3, ADIPOQ, ADM, ADORA1, ADORA2A, ADRA2A, AGO3, AHDC1, AICDA, AIF1, AIFM1, AIRE, AJUBA, AK1, AKAP6, AKR1C4, AKT1, ALB, ALDH5A1, ALDOA, ALK, AMFR, ANAPC15, ANAPC4, ANGEL2, ANGPTL3, ANO1, ANO6, ANXA1, ANXA8L1, AOC1, AP1B1, AP3M1, AP3S1, APBB1, APEX2, APLNR, APLP1, APOA2, APOBEC3A, APOD, ARC, AREG, ARF6, ARFIP2, ARG1, ARHGAP44, ARHGAP6, ARHGEF19, ARHGEF9, ARRDC3, ASCL4, ASH1L, ASPA, ASS1, ATAD2, ATF3, ATF4, ATF6B, ATF7IP2, ATG14, ATL3, ATN1, ATP11C, ATP13A1, ATP13A5, ATP4A, ATP5MC3, ATP6V0A4, ATP6V0D1, ATP6V1B1, ATP6V1G2, ATP7A, AUH, AVP, AVPR1B, B3GALNT2, B3GAT3, B4GALNT1, BAD, BARD1, BAX, BBS1, BCAM, BCAR1, BCL11B, BCL2, BIRC3, BLID, BLM, BLOC1S3, BMP6, BMPR2, BORA, BRCA1, BRD2, BRI3BP, BRIX1, BSG, BTK, C1QTNF5, C3, C5AR1, CABCOCO1, CABP4, CACNA1C, CACNA1E, CACNB2, CACNB3, CACNG5, CACTIN, CALB1, CALR, CALR3, CAMK2D, CAMK2G, CAMKMT, CAMSAP1, CAPZB, CARD8, CARD9, CASC3, CASP10, CBFA2T2, CBLN4, CBX4, CCKBR, CCL19, CCL20, CCL21, CCL23, CCL5, CCL7, CCNB1IP1, CCR2, CCR7, CCT6A, CD19, CD1D, CD2, CD38, CD40, CD74, CD83, CD84, CDA, CDC20, CDC25B, CDC50A, CDK6, CDKL5, CDKN1A, CDX2, CELA2A, CELSR2, CEND1, CENPP, CEP164, CEP20, CFAP210, CHCHD4, CHMP2A, CHMP2B, CHMP4C, CHP1, CIT, CKAP2, CLCN3, CLIC4, CLTB, CMBL, COA3, COL4A3, COL5A2, COPZ2, CORO1C, COX4I1, COX7B, CPEB2, CPT1B, CPXM2, CREB1, CRHBP, CRHR1, CRKL, CRY2, CRYAB, CSNK1D, CSRNP2, CT45A5, CTH, CTNS, CTR9, CTSH, CTSK, CTSS, CTSV, CTTN, CUL9, CX3CR1, CXCL1, CXCL10, CXCL6, CXCR4, CYFIP1, CYP1B1, CYP26B1, CYP2J2, CYP3A5, CYP4F3, CYTH1, DAB2, DAB2IP, DAPK3, DBN1, DBP, DCAF13, DCTN1, DCUN1D5, DCX, DDB1, DDC, DDR1, DDR2, DDX21, DDX56, DEFA5, DEK, DEPTOR, DGKZ, DICER1, DKK1, DLG3, DLST, DLX6, DNAJA1, DNAJA3, DNAJB6, DNAJC30, DNASE1, DNER, DNMT3A, DOC2A, DOCK11, DOCK8, DRC9, DRD2, DSCAM, DSG2, DSP, DTNBP1, DTX3L, DUOXA1, DUSP14, DUSP22, DUSP3, DVL3, DYNAP, DYNC1H1, DYNC2H1, DZIP1L, EBF1, ECM1, EDN1, EFNB2, EFNB3, EGF, EGFR, EGLN1, EHD3, EIF4G3, EIF5, ELANE, ELK3, ELOVL2, ELOVL5, EMP2, EP300, EPB41, EPHA1, EPHA10, EPHA3, EPHA5, EPHB2, EPHB6, EPS8, ERBB2, ERBB4, ERCC1, ERFE, ERO1A, ESR2, ESYT2, ETFDH, EXT2, F2, F2R, F2RL3, FABP5, FADD, FADS2, FAM111A, FAM3D, FASLG, FBLL1, FBXL17, FBXW11, FCGR2B, FCGR3B, FCHO2, FER, FER1L5, FERMT1, FGF10, FGF12, FGF17, FGF2, FGF21, FGF4, FGFBP1, FGFR2, FKBP1A, FKBP1B, FKBPL, FLRT3, FN1, FOSL2, FOXG1, FOXH1, FOXO3, FPR2, FRMD4A, FUS, FUT7, FYB1, FZD7, G6PD, GAA, GAB2, GABBR1, GABRG3, GABRR3, GAD2, GADD45A, GALNT18, GAP43, GATA2, GATA4, GCLM, GDF3, GDF5, GEMIN4, GFRA1, GHRHR, GHRL, GIGYF2, GIT1, GJA1, GJA5, GJC2, GLRA1, GLRX5, GLS2, GMFB, GMPS, GNA15, GNAI2, GNAQ, GNAT2, GNB3, GNG2, GOLGA2, GOLPH3L, GPD1L, GPI, GPLD1, GPR107, GPR37L1, GPR88, GPRASP3, GPRC5B, GPSM2, GRHPR, GRIA2, GRIK4, GRIN2C, GRINA, GRK7, GRM1, GSK3B, GSTA2, GUCY1B1, H1-5, H2BC13, H3C11, H3C4, H4C14, H4C4, HADH, HAVCR2, HBA1, HCRTR2, HDAC2, HDAC3, HDAC9, HDGF, HEATR3, HEPACAM2, HERC4, HES1, HES2, HES5, HGD, HILPDA, HIP1, HIP1R, HLA-DOA, HLA-DRB1, HLA-E, HLA-F, HLA-G, HLX, HM13, HNF1B, HNRNPA1, HOMER1, HOXA7, HOXA9, HOXC13, HOXC4, HSP90B1, HSPA1A, HSPA9, HSPB1, HTR1B, HTR2A, HTR3D, HTRA2, IDO1, IFNAR2, IFNG, IFNL3, IFT54, IFT74, IFT80, IGBP1, IGF2BP1, IGFBP4, IHH, IL10RA, IL11, IL11RA, IL18RAP, IL1A, IL1RAP, IL2, IL21, IL22RA2, IL23A, IL31RA, IL34, IL6, ILDR1, ILDR2, ILF3, INHA, INHBA, INPP5J, INPP5K, INS, INSIG1, IP6K1, IPO5, IQGAP3, IRF1, IRF7, IRS2, ITGB1, ITGB1BP1, ITGB3, JAK2, JCAD, JUN, KCNA1, KCNC1, KCNE1, KCNH1, KCNJ3, KCNJ5, KCNMB1, KCNQ1, KCNQ5, KCNS3, KIF22, KIFBP, KIRREL1, KITLG, KLHDC3, KLHL18, KLHL21, KLRC1, KPNA1, KPNA5, KRT2, KRT20, KRT82, KRTAP2-3, KRTAP9-1, KSR1, LACRT, LAPTM5, LASP1, LAT, LATS2, LBP, LCK, LCN1, LCP1, LEMD3, LEP, LIG4, LOC102723407, LONP1, LOX, LPAR1, LPAR6, LPIN1, LRIG2, LRRC26, LRRD1, LRTM1, LYN, MACF1, MAD2L1BP, MALL, MAML3, MAOA, MAP10, MAP1LC3B, MAP2K5, MAP3K10, MAP7, MAPK1, MAPK6, MAPKBP1, MAPRE1, MAPT, MAS1, MCIDAS, MCTP1, MCTS1, MDC1, MECP2, MED17, MED4, MEIKIN, MET, METTL5, MFHAS1, MFNG, MFSD12, MGAT5, MIA2, MICALL1, MINK1, MINPP1, MKKS, MLH3, MLIP, MMD, MMGT1, MMP17, MMP2, MMUT, MNAT1, MORC3, MPO, MRPL21, MRPL45, MS4A4A, MSX2, MT1F, MT1M, MT3, MTARC1, MTM1, MTOR, MTSS1, MUC17, MX1, MYL1, MYO18A, MYO1D, MYO1H, MYO3A, MYPN, N4BP3, NAA16, NANOS2, NBN, NCAPD2, NCK1, NCKAP1L, NCOR1, NDST2, NDUFA6, NDUFA7, NDUFB1, NDUFB7, NECTIN2, NEK2, NEK7, NF2, NFATC4, NFKBIE, NFYB, NGLY1, NIPBL, NIPSNAP2, NKX2-1, NKX2-5, NLK, NLRP12, NLRP6, NOC3L, NOCT, NOD2, NOTCH1, NOTCH2, NOXO1, NPHS1, NPM1, NPPA, NR2F2, NR4A3, NRP1, NTN1, NTNG1, NTRK3, NUDT16, NUFIP1, NUMB, NUP62, NUP85, NVL, NXF1, OARD1, OAZ1, OGDHL, OGT, OPA1, OPRL1, OR10T2, OR12D2, OR13C5, OR2W1, OR4C46, OR51V1, OR5M1, OR5M8, OR7D2, OR7E24, OSBPL2, OTOP1, OVOL1, OXT, P2RX3, P2RY1, P2RY2, P2RY4, P4HA1, PACRG, PAF1, PAFAH1B1, PAH, PALM, PAQR3, PARD3, PARN, PARPBP, PAXIP1, PBK, PCDHA13, PCNA, PCSK4, PDE4D, PDE5A, PDGFRA, PDK1, PELI1, PELP1, PEX13, PEX5, PF4, PFN1, PGR, PIK3C2G, PIK3CD, PIK3IP1, PIK3R1, PIK3R4, PINK1, PIP5K1C, PIPOX, PITX2, PITX3, PIWIL2, PKD2L1, PKM, PLA2G10, PLA2G1B, PLA2G2A, PLA2G4A, PLA2G6, PLAAT3, PLAUR, PLCB3, PLCG1, PLEC, PLEKHG6, PLK1, PLOD1, PLOD2, PLPP1, PLPP3, PLXNA1, PLXND1, PNPLA2, PNPT1, POLR1F, POLR2D, POLR2G, POMGNT2, PON3, POP1, POR, PORCN, POU4F1, PPARA, PPARGC1B, PPIB, PPIL1, PPIL6, PPM1A, PPM1B, PPM1G, PPP1R3F, PPP2CA, PPP3CB, PPP4C, PRC1, PRDM9, PRDX2, PRELID1, PRKAG3, PRKCA, PRKCE, PRKCI, PRKCQ, PRKN, PRPS1, PRSS2, PRXL2B, PSEN1, PSMA5, PSMB3, PSMB8, PTCD1, PTCH1, PTEN, PTGER4, PTGS1, PTPMT1, PTPN1, PTPN14, PTPN6, PTPRK, PTPRZ1, PTX3, PUM2, PYCARD, RAB11FIP3, RAB14, RAB17, RAB29, RAB33B, RAB35, RAB3D, RAB42, RABEP1, RAC2, RAD18, RALGDS, RANGRF, RAP1A, RARA, RARG, RASA2, RASGRP3, RBBP6, RBBP8, RBM17, RBM8A, RBP1, RBP4, RC3H2, RCC1L, RCC2, RELA, RELN, RFFL, RGN, RGS2, RGS4, RGS9, RHBDD1, RHBDF2, RHOH, RIC1, RIMS4, RMC1, RMDN3, RMI1, RNASE10, RNASE11, RNASEL, RND3, RNF123, RNF145, RNF152, RNF20, ROCK1, ROR1, RPH3AL, RPL13A, RPP14, RPS17, RPS6KA5, RRAD, RRAGD, RRM2, RRM2B, RRP7A, RS1, RSF1, RSKR, RTN4RL1, RUFY3, RUNX1, RUVBL1, S100P, SACK1B, SAMD9, SASS6, SCARB2, SCARF1, SCN5A, SCNN1G, SCX, SEC13, SEC14L1, SEC24A, SELENOK, SELENOS, SELL, SEMA4A, SEMA5A, SERPIND1, SERPINF1, SETMAR, SETX, SFRP2, SFRP4, SGF29, SH3RF2, SHANK1, SHOX2, SHPRH, SHROOM4, SIAH2, SIAH3, SIGLEC5, SIPA1, SIRT6, SKIC8, SLAMF1, SLC11A2, SLC12A1, SLC12A9, SLC13A3, SLC17A7, SLC1A6, SLC25A30, SLC25A5, SLC25A6, SLC26A2, SLC26A6, SLC27A1, SLC29A2, SLC2A5, SLC33A1, SLC34A1, SLC35A1, SLC35D3, SLC39A8, SLC51B, SLC5A3, SLC5A6, SLC6A17, SLC6A3, SLC9A1, SLC9C1, SLCO4A1, SLIT2, SLITRK4, SMAD4, SMARCD1, SMARCE1, SMC4, SMCR8, SNRPB2, SNW1, SNX9, SOCS3, SOD2, SOX11, SOX5, SOX9, SP100, SPAAR, SPHK2, SPIDR, SPINK6, SPINK7, SPINK9, SPNS2, SPRTN, SPTBN5, SRCIN1, SRP19, SSBP1, SSH2, SSTR5, ST3GAL2, STAB1, STARD13, STC1, STK39, STK4, STXBP1, STYXL1, SUFU, SUMO1, SUV39H1, SUV39H2, SYCP1, SYMPK, SYNDIG1, SYNGR1, SYT1, TAC3, TACO1, TAF1, TAF7, TAPT1, TARDBP, TBC1D20, TBC1D4, TBL1X, TBX4, TCAF2, TCF21, TCP10L, TCTN2, TDO2, TFPT, TGFB2, THBS1, THRB, THRSP, TICAM2, TIMM13, TIRAP, TMEM100, TMEM190, TNC, TNF, TNFRSF11A, TNFSF18, TNNI1, TNRC6C, TOMM20L, TP63, TPI1, TPR, TPTE2, TRAPPC12, TRDMT1, TRDN, TRH, TRIM23, TRIM34, TRIM40, TRIM6, TRIML2, TRIP13, TRPC3, TRPC5, TRPV2, TRPV4, TRRAP, TRUB2, TSEN34, TSHR, TSPO2, TTBK2, TUBA1A, TUBA3E, TUBB, TUBG1, TWIST1, UBE2A, UBE2V1, UBR3, UCP1, UFL1, UGGT2, ULK1, UNC13D, UNC5B, USP12, USP17L2, USP3, USP40, USP5, USP6, VAMP3, VAMP7, VAMP8, VAX2, VCP, VEGFA, VEGFC, VPS45, VPS4A, VSTM5, VTCN1, VTI1A, VWA1, VWA8, VWC2L, WARS1, WASF1, WDR5, WDR54, WHRN, WIPI1, WIPI2, WNK4, WNT10A, WNT4, WT1, XBP1, XIRP2, XRCC3, YEATS4, YWHAZ, ZC3H12A, ZC3H8, ZCCHC7, ZFP36L1, ZFP90, ZFYVE19, ZNF236, ZNF703, ZNF784, ZNFX1, ZWILCH

Column: mmc5.xlsx-h_all_v2022_1_Hs_symbols-Unnamed_179
Genes (1090): ABCA2, ABCC10, ABHD6, ABI1, ABLIM1, ACAD9, ACADVL, ACE, ACER1, ACER2, ACHE, ACLY, ACP5, ACRBP, ACTB, ACTL9, ACVR1, ACVR1B, ACVRL1, ADA2, ADAM18, ADAM22, ADAMTS1, ADCY9, ADH5, ADH7, ADORA3, ADRB2, AFDN, AGA, AGO4, AGT, AHCTF1, AHCY, AHSG, AICDA, AIDA, AKR1C1, ALDH1A2, ALDOC, AMIGO1, AMPD3, ANAPC7, ANG, ANGPTL2, ANK3, ANKRD28, ANXA1, ANXA2, AP2B1, AP3B2, AP3S1, APBA1, APBB2, API5, APOBEC3F, AQP1, ARC, AREG, ARF1, ARG2, ARHGAP35, ARHGAP44, ARHGEF19, ARHGEF2, ARID2, ARID4A, ARL1, ARL5B, ARMC5, ARNT, ARRB1, ARRB2, ASAH1, ASB11, ASF1A, ASIC3, ATAD1, ATAD5, ATG12, ATG4A, ATL2, ATM, ATP1A3, ATP2C1, ATP4A, ATP4B, ATP5F1A, ATP6V0E1, ATXN7, AURKB, AVPR1B, AXIN1, B3GNT8, B4GALT6, BAAT, BAD, BAG6, BAX, BBS1, BBS2, BBS4, BCAS3, BCL2L1, BCL6, BCR, BIRC5, BMP10, BMP4, BMP7, BNIP1, BRCA1, BRD7, BRIP1, BRSK1, BST1, BTRC, BUB1, BUB1B, C1D, C3, C4A, CABP2, CABP4, CACNB4, CACNG4, CADM1, CALB2, CALM1, CALML6, CAPN2, CARD9, CARMIL1, CARMIL2, CARTPT, CASP14, CASS4, CATSPERZ, CAV3, CCDC154, CCDC39, CCDC91, CCL21, CCL24, CCL5, CCL8, CCM2, CCN1, CCNB2, CCND2, CCNE2, CCNG1, CCP110, CCR1, CCR7, CD19, CD27, CD28, CD33, CD38, CD4, CD74, CD81, CDC25C, CDC27, CDC42, CDCA5, CDCA8, CDIP1, CDK1, CDK5R1, CEACAM20, CELSR2, CEMIP, CEP135, CEP70, CHAC1, CHMP2A, CHP2, CIMAP3, CISD1, CITED1, CKS2, CLCN5, CLEC3B, CLEC7A, CLIP3, CLTC, CNGB1, CNIH3, CNKSR3, CNOT6L, CNOT9, COL10A1, COL26A1, COL5A3, COL6A1, COL8A1, COPA, COPB2, COX5B, CPA1, CPT2, CRACD, CREBBP, CREM, CRHR1, CRY1, CRY2, CSAD, CSGALNACT1, CSNK1E, CSNK2B, CST7, CTF1, CTNNA3, CTNNB1, CTSG, CTSH, CTSL, CTSO, CUL3, CUX2, CXCL10, CXCL11, CXCL16, CXCR4, CYBB, CYLD, CYP26A1, CYP2W1, CYP3A4, CYP4A11, CYP4F22, CYP7B1, CYRIB, CYTH4, DAB2IP, DAG1, DARS1, DAZ3, DCDC2, DCN, DCPS, DCTN1, DDIT3, DDOST, DDR2, DEFA6, DEFB124, DGKE, DHCR24, DIAPH3, DICER1, DIDO1, DLG4, DLL1, DLL4, DMP1, DNAAF1, DNAAF6, DNAI1, DNAJC2, DNM2, DNMT3A, DOCK8, DRC5, DRC7, DRD3, DSCAML1, DSPP, DTNBP1, DTX3L, DVL1, DYNC1I1, DYNC1LI1, DYNLL2, DYNLT3, E2F1, E2F2, EBF2, ECT2, EDN1, EDNRA, EDNRB, EEF1A1, EEF2K, EGFR, EHD2, EIF2AK1, EIF5A, EIF6, ELANE, ELF3, ELK1, ELK4, ELL3, EMX1, ENPP1, EPB41, EPB41L3, EPHA10, EPHA3, EPHA6, EPHB3, EPO, EPS8L3, ERBB2, ERCC2, EREG, ERGIC2, ERRFI1, ESRRA, ESYT3, ETS1, EVC, EXOSC3, EXOSC6, EXOSC9, EXT1, EYA1, F11R, F2, F8, FAM89B, FBP2, FBXL13, FBXL22, FCGR3A, FCHSD2, FCN1, FEM1C, FEN1, FER, FGF1, FGF11, FGF19, FGF8, FGFBP1, FGFR4, FGG, FHL3, FKBP1B, FLNA, FLT4, FNBP1L, FOLR2, FOXC2, FOXJ1, FOXN3, FOXP1, FPR3, FRG1, FURIN, FUT6, FUT7, FUZ, FYN, FZD5, GABRA1, GABRP, GALK1, GAPDHS, GATA3, GATA5, GATA6, GBP4, GCG, GDF2, GDF5, GDPD5, GEMIN6, GGTLC2, GHRH, GINS3, GJB1, GJB2, GLI1, GLO1, GLUL, GNAI1, GNAI3, GNAZ, GNG7, GNPNAT1, GOLGA4, GORASP1, GPBAR1, GPER1, GPR183, GPR31, GPR50, GPRC5B, GPSM2, GRB10, GRB14, GREM1, GRIA3, GRIK2, GRIK5, GRIN2A, GRK5, GRM5, GSK3A, GSK3B, GSTA1, GTPBP4, GZMB, H1-6, H2AC1, H2AC7, H2AZ2, H2BC12, H2BC15, H2BC7, H2BC9, HAMP, HARS2, HAS2, HAT1, HBA2, HCK, HCRTR1, HES5, HGF, HK1, HLA-DOB, HLA-DRA, HLA-E, HLA-F, HLA-G, HLX, HMGA2, HMGB1, HMGCR, HNRNPL, HOXA10, HOXA9, HOXC10, HOXD3, HRAS, HSPA1B, HSPB1, HSPD1, HSPG2, HTR1B, HTR2A, HTR2B, HYAL1, HYAL2, HYAL3, ICA1L, IFI27, IFNB1, IFNG, IFNL1, IFRD1, IFT140, IFT172, IGF1, IGF2BP3, IGFBP6, IGL, IHH, IHO1, IL12A, IL17A, IL18R1, IL1A, IL1B, IL21, IL31RA, IL36B, IL6R, IL7, IL7R, INCA1, ING5, INHBA, INPP5D, INPP5F, INS, INSL3, INSR, IQCB1, IQGAP1, IREB2, IRF2, IRF8, ITCH, ITGB2, ITGB4, ITGB5, ITIH4, JMJD8, JPH2, JUN, KCNA2, KCNH2, KCNJ5, KCNJ6, KCNK13, KCNK18, KCNN1, KDM2A, KDM4A, KDM6B, KDM8, KIF1B, KIF20A, KIF2A, KIF4A, KIN, KISS1, KLF4, KLF5, KLK4, KLRC2, KPNB1, KRR1, KRT4, KRT83, KRTAP2-1, KRTAP2-3, KTN1, L3MBTL2, LAG3, LAMB2, LAMP1, LAT, LBP, LCP1, LDB1, LDLR, LEP, LGALS1, LGALS13, LGALS3, LGALS9, LHX2, LIF, LILRA6, LIMK1, LIN28A, LMAN1, LOX, LOXL3, LRAT, LRFN4, LRGUK, LRP1, LRRC26, LRRC38, LRRC59, LRRC7, LRRC8E, LRRFIP1, LSM11, LSM7, LTF, MAGEA2, MAGED1, MAGOH, MAN1A1, MAP1S, MAP2K4, MAP3K11, MAP3K20, MAP9, MAPK12, MAPK14, MAPK8, MAPK8IP2, MAPKAPK2, MAS1, MBP, MCFD2, MCHR2, MCOLN2, MCTP1, MDC1, ME1, MED1, MED27, MEGF8, METTL14, METTL3, MFHAS1, MFN2, MGAM, MGAT4C, MICAL1, MICU3, MIF, MMP20, MMP3, MMP8, MPST, MRPL10, MRPL39, MRPL43, MS4A1, MSH2, MT1G, MT1X, MT3, MTAP, MTHFD1L, MTHFD2L, MTM1, MTMR14, MTOR, MTPN, MTSS1, MUS81, MVD, MX1, MYC, MYCN, MYF5, MYL2, MYO18A, MYO18B, MYO19, MYO3A, MYO6, NCALD, NCAPD3, NCAPG, NCBP2, NCDN, NCF1, NCK2, NCOA1, NCOA4, NCSTN, NDE1, NDFIP1, NDST1, NDUFA7, NDUFB8, NEB, NEDD4L, NEIL2, NETO2, NEURL1, NFATC4, NFE2L2, NFYC, NGDN, NGEF, NGF, NHERF1, NKX2-1, NKX2-6, NLGN1, NMB, NMI, NMT1, NOB1, NOD2, NOS1, NOSTRIN, NOX1, NPAT, NPC2, NPM1, NPPB, NPTN, NR1D1, NR1H2, NR4A2, NRDE2, NRXN1, NTRK1, NUAK2, NUCLEOLIN, NUMA1, NUP155, NUP88, OAZ2, OAZ3, OCSTAMP, OMA1, OPRD1, OR12D1, OR13C8, OR2V1, OR4X2, OR56B4, OR5M10, OR6P1, OR6T1, OR7C2, OR8D1, ORMDL2, OSTF1, OTULIN, P2RX3, P2RX4, P4HB, P4HTM, PACSIN3, PAK2, PALM, PARP6, PATL1, PAX8, PCDH8, PCDHA12, PCDHGA12, PCLO, PCSK1, PCSK9, PDCD5, PDCD6IP, PDE12, PDE4B, PDE6B, PDK1, PDK2, PDLIM4, PDZK1, PEF1, PENK, PEX14, PFKFB1, PFN1, PGLYRP1, PHAF1, PHF2, PI4KA, PIK3C3, PIK3CG, PIK3R2, PIK3R5, PIK3R6, PIKFYVE, PINK1, PKP4, PLA2G2C, PLA2G3, PLA2G4A, PLA2G6, PLA2G7, PLAG1, PLCD1, PLCG2, PLD1, PLEC, PLEK, PLEKHA1, PLEKHG2, PLOD2, PLPP2, PLXNA2, PLXNB2, PMAIP1, PML, PMM1, POLR2G, POM121C, PON2, POU4F1, POU6F1, PPARA, PPARG, PPARGC1B, PPID, PPM1E, PPP1R3E, PPP1R3F, PPP2CA, PPP2R1A, PPP2R5A, PPP3CA, PPP4R3B, PRDX2, PRKAG1, PRKCH, PRKCQ, PRKDC, PRKN, PRNP, PRPF19, PRPS1, PRRX1, PSEN2, PSG11, PTCH1, PTGIR, PTGS2, PTK2B, PTN, PTPN2, PTPN22, PTPRA, PTPRB, PURA, PXN, QNG1, QRSL1, RAB12, RAB15, RAB9B, RABGAP1, RAD1, RAD21, RAD54B, RALB, RANBP3L, RAP1A, RAP1GAP, RAPGEF1, RAPGEF6, RARA, RASA1, RASGRF1, RB1, RBBP7, RBM15, RBM24, RBP4, RDH14, REC8, RECQL5, RELCH, REN, RFWD3, RGN, RGPD4, RGS1, RGS4, RGS7, RHOA, RHOG, RHOXF1, RHPN1, RIMS4, RIPOR2, RMDN2, RNASE8, RNF144B, RNF183, RNF185, RNF186, RNF31, RNF4, RNLS, RNPC3, ROBO1, ROBO3, ROPN1, ROR2, RPAP3, RPGRIP1L, RPL35A, RPL5, RPS6, RPS6KA1, RTN4R, RTP4, RUFY1, RUFY3, RUNX1, RYR2, S1PR1, SACK1H, SARM1, SCG3, SCIN, SCML1, SCO2, SCRIB, SCT, SCYL2, SDCBP, SDE2, SEC22A, SELP, SERBP1, SERPINA3, SERPINH1, SETD1B, SETD2, SETD6, SETMAR, SFRP1, SFRP5, SGPP1, SIAH2, SIGLEC1, SIRPA, SIRT2, SIX1, SKA2, SLC11A1, SLC12A2, SLC13A3, SLC17A6, SLC17A7, SLC1A5, SLC1A7, SLC26A3, SLC26A6, SLC29A4, SLC2A3, SLC30A1, SLC34A3, SLC37A4, SLC38A5, SLC39A11, SLC6A1, SLC6A4, SLC6A5, SLC9B2, SLCO3A1, SLCO4A1, SLITRK3, SMAD4, SMARCD2, SMPD1, SMPD3, SNAPIN, SNRPC, SNX3, SORD, SOX9, SPATA18, SPATA2, SPI1, SPIC, SPINK13, SPINK8, SPINT1, SPRED2, SRC, SRGAP1, SRI, SSH3, ST3GAL4, ST6GALNAC4, ST8SIA2, STAR, STAT1, STIMATE, STMN1, STOM, STOX1, STS, STX1A, STX2, STXBP1, STXBP5, SUGT1, SULT1A3, SULT4A1, SUN5, SUSD4, SYK, SYNDIG1, SYNPR, SYT11, SYT17, SYT4, TAB1, TACR1, TAF9, TAL1, TAMM41, TARBP1, TAS2R13, TAS2R39, TBC1D1, TBC1D13, TBL1Y, TBX18, TCF4, TEC, TEK, TERT, TEX11, TFAP2C, TGFB3, TGFBR1, TH, THRAP3, TIAM2, TICAM1, TIGAR, TIMM10, TIMP3, TIPARP, TJP2, TLR2, TLR4, TLR7, TLR9, TMA16, TMC1, TMEM165, TMEM175, TMPRSS5, TMTC4, TNC, TNF, TNFAIP6, TNFSF12, TNIP2, TNKS, TNNI2, TNPO2, TOGARAM1, TOP1MT, TP53, TPX2, TRAT1, TREM2, TRIB3, TRIM2, TRIR, TRMT2A, TRPC4, TRPV1, TSC1, TSC2, TSG101, TSPO, TTBK1, TTLL9, TUBB, TWF1, UBC, UBE2B, UBE2J2, UBE2K, UBE2S, UBXN1, UCKL1, UCP2, UGP2, ULK2, UQCC2, USH2A, USP15, USP17L15, USP17L2, USP2, USP33, USP9X, VCL, VGLL4, VIP, VPS11, VPS35, VPS51, VPS72, VRK1, VWA2, VWC2L, WASL, WFDC3, WHRN, WIPF3, WNK1, WNK3, WNK4, WNT1, WNT11, WNT3A, WWTR1, XPNPEP3, XPO1, XRCC3, XRN1, YTHDC2, YWHAG, ZBTB7A, ZCCHC24, ZCWPW1, ZDHHC15, ZDHHC20, ZFYVE9, ZIC3, ZNF385A, ZNF513, ZNF563, ZNF785, ZNF836, ZP2
